Paper: PMC6388934
Gene lists read by software from the paper's tables and supplementary files (Rummagene). Names were converted to human gene symbols, whatever the organism studied; row order is not kept.

Column: pcbi.1006745.s002.xlsx-Tcells-Ped
Caption: Lineage data.(XLSX)  Click here for additional data file
Genes (11): C12orf57, C2, C3, C4A, C5, C6, C7, C9, CD80, NDUFA2, PLEKHM1
